Gene lists read by software from the paper's tables and supplementary files (Rummagene). Names were converted to human gene symbols, whatever the organism studied; row order is not kept.

Genes (5): CD74 CDC5L CPA4 EIF5 FGF10
Column: 1672-9145-2025-57-12-2110.nxml--Gene; 25751Table_1(1).docx-0-Gene

Paper: PMC12747968
